Paper: PMC8131375
Source: Rummagene, which extracts columns of genes from supplementary tables. Genes are given as human symbols even where the study used another organism, and not in the table's order.

Column: 41467_2021_23113_MOESM4_ESM.xlsx-Sheet2-Unnamed_2
Caption: To understand the molecular pathways affecting the development of the cells with **1**  Supplementary Data 1
Genes (221): ALKBH1 CCR7 GBX1 CRLF1 IRF4 AGTR1 ISG15 USP45 MAP1LC3B2 TIGD4 DOC2A RAB35 ARHGEF19 NTF3 PLIN2 AFP MANEA DSG2 SPSB2 EPHA7 GDF10 ZBTB11 MCM2 IMPG1 TLCD3B RUMY2 MGST1 PPP1R14C ABCC2 PPP1R2B SLC34A2 PGAM2 PCDHB7 EDNRB MYO15B DBP THOC3 YPEL3 HIRIP3 B3GLCT MUC5AC LACTB2 CITED4 TMEM219 NR2E1 LRRK2 CALHM5 PAPLN CA13 TFF3 TRIM7 KCNQ4 DORIP1 PRR5L RUMY3 VSIG10 SIM2 FOXP2 ABHD1 CELSR1 LRRC1 ZNF595 MOCOS TMEM253 FAM151B TMEM67 CMBL LASP1NB SHANK1 UBALD1 MMRN1 CNTD1 C6orf118 CXCL3 PCDH11X NACC2 CYP26C1 ROR2 GABRD INPP5D CFAP210 KLRG1 PCGF5 FBXW9 DDIT4 ULBP1 OPRK1 CENPS-CORT ACSS1 TSPEAR HYKK PINLYP FER PPP4C ADM2 LCA5L ANGPT1 CRYGD DAPL1 TRIM22 WNT3A GULP1 ID3 PIR SDHAF3 GHDC ZNF501 PALD1 KLHL6 CA8 NPY2R MBNL3 DPPA4 LXN ABCA8 C1orf74 DRC10 NENF SBK2 LRRC18 PRDM16 ARHGAP15 NFE2L3 IGFL2 PPP4R4 TMPRSS3 ADAMTS12 PLEKHG6 CMTM7 HOXA2 GDPD2 PLEKHF2 PLPP7 PROX2 CDIPT IL17RB CMC1 MAZ CD72 TMEM223 PRAME MCUB ALX1 IRAK3 C8orf34 BOLA2B DTHD1 H3-5 CNFN WFIKKN2 FANCB CORO1A HFE ANO2 RAMACL H3C12 HSD17B8 CINP MEIOB SYTL2 NODAL CDKN2C CPA2 INO80E SPATS1 KANK3 PP2D1 GNG11 APLN ZNF880 METTL25 CHCHD2 FRMPD2 DIAPH2 TREM1 SYT3 TFPI2 RAB38 NOS3 HSD17B2 ZNF862 ATP8B3 CYP39A1 CPNE6 PIERCE2 NBEAL2 TUBD1 OCA2 CLEC11A CPNE4 ECHDC2 NEIL3 ZNF367 GDF15 LDHA TAOK2 EGF SULT2B1 EPHX4 NR2C2AP MICB DSC2 MAPK3 GPR179 ENKUR ZNF454 SPN KIF22 PRPS2 BIRC7 AGTRAP VAMP5 SIK1 VWDE G0S2 ZNF502 POLE2 UPP1 TSPAN19 ZYG11A PKD2L1

Column: 41467_2021_23113_MOESM5_ESM.xlsx-Sheet2-Unnamed_5
Caption: To understand the molecular pathways affecting the development of the cells with 16p11.**2**  Supplementary Data 2
Genes (421): TFAP2D ADGRB3 PDPK1 BEX2 ZNF789 ACSM3 DNAJC30 GTF2IRD2B KDM8 RP1L1 ZNF717 SH3GL2 NTRK3 ZCCHC12 NPFFR1 PRR19 POU6F2 KLF12 ARHGEF9 DTX1 EBF3 FREM3 LRRC37A2 HFE RAB9B DRD2 ELAVL4 DNAJC28 MST1R RNF152 DBH MARCO CHST8 SH3BP5 TEK LRRC3B TMEM191C AGAP2 DUSP8 SLC18A2 AGBL4 GDAP1L1 CDH12 SLC6A7 LIPT2 NXPH4 SGIP1 CARMIL3 ZNF790 PRKACB NANOS3 CARTPT ANKRD46 SLC25A27 DRC5 MAST1 VWC2 CNTNAP5 RPRM GRIA2 SLCO5A1 MAGED4 ZSCAN1 CLDND1 ERICH3 ZNF311 NPTX1 SLC10A4 SCG5 CHRNA2 EIF4E1B LGALS8 TRPV6 DPF1 TMEM196 ZNF350 H2BC21 ZFR2 DSCAM PROM2 SEZ6 SLC17A6 NBEA SERAC1 RNF180 CDH8 PPP4R3B GSG1L HPCA PRB3 NEXMIF CLVS1 CDH10 ZNF726 SLC37A1 AKR1C1 GUCY1A1 DMAC2 SYT4 LRRC37A ASGR1 HYLS1 CCDC112 KLK13 ST8SIA3 EN1 RTN1 GRIK3 WDR86 PPIA BEND4 CRHR2 KCNK3 PSD2 MLXIPL SUFU COCH PCDH17 FAM156A PNCK ADCYAP1 PHOX2A KCNH7 PLPPR5 TCEAL5 CRYBG2 MYT1L SCAMP5 ZNF616 FAM241A KCNJ9 ZNF233 ME3 C1QTNF4 BTBD8 TSPYL5 PRRG1 GPSM3 SGPP2 AKR1C2 TMEM151B FBXL19 TMEM35A SSTR1 HCRTR2 C1QL4 PTCHD1 CHGB RAB5B CADM3 PDE11A DAO CAMK2N1 TMEM167B GVQW3 DNER FAM241B SLC12A5 PAK5 NRSN1 RHOV ERICH6B FBLL1 NSG1 FSTL4 ITGA2B RAB3A FGF14 RUNX1T1 ADRA1B GRIA3 ONECUT1 TLR5 SERP2 STMN4 UNC79 SLC6A12 PID1 CHD3 KCNIP1 OLA1 SHOX2 GNG3 ASIC4 DDC C17orf100 MGAT4A FAM13C NXPH1 LRRC4C CNBD2 ZNF441 SMKR1 KCND2 LRRTM1 JAKMIP3 ZNF793 ZACN MTMR7 CSMD3 FRRS1L ADCY8 SHISA3 SDHAF3 LEMD1 DUSP4 KLHDC1 H2BC15 RAB33A ZNF404 CPEB3 MYO16 CHRNA4 FNDC11 DUSP26 C22orf42 NLRP3 RALYL SVOPL EPB41L4B H2BC5 SCN4A EPHB6 NAT16 GATD3 RIT2 ZNF92 GSTA1 SMIM45 SEMA4A CNTN5 PCDH11X ALOXE3 DNAJC7 HCN4 SYT9 SHOX NOL4 ZNF302 RBP5 SYT12 NAP1L3 GRIN1 EFR3B IGLON5 GARNL3 TRIM46 FBXO25 RUNDC3B MICU3 RAB3C CAMK1G ESRRB LRRC56 SLC30A10 DLGAP3 KRTAP5-2 VWC2L MROH8 RGS9 TCAIM HS3ST5 KCNB2 GPRIN3 SLC5A7 AMPH CAMKV NAP1L5 CRPPA MCMDC2 ZC2HC1A GPR139 CELF4 NR4A3 NSG2 DOK6 GRIA4 DNAJC12 ZNF354C NGB GRM3 GABRG3 LRRTM3 SHISAL2A MMD2 C6orf58 PLCXD3 RUBCNL VMO1 SLC22A15 PCSK1 VSTM2A GGN INA LRRC26 NPIPB2 VSTM2B NYAP2 ZNF804A CABYR NAP1L2 CRHBP CDHR2 CREG2 PDYN CACNA1A AJAP1 ADRA2A MAB21L2 SMIM18 PDIA2 PGM2L1 GADL1 RGS17 MINAR2 ATP2C2 ZNF354B GIN1 TAC1 ERC2 SCN3A ADAMTS17 EPHA5 SLITRK1 RNF112 LRRC75B ZNF785 ANKRD34A PPFIA2 PIWIL2 CUL1 BICDL1 RNF183 TTC9B KCNA3 ZMAT1 RIIAD1 ADGRA1 EXOSC4 SFTPD SHISA7 MTUS2 SACK1F NRN1 GLRA2 CAMSAP3 ELMOD1 SVOP ZNF883 DDX25 DZANK1 STAT4 PTPRN2 ZCCHC18 RELN TMIE KLB RARRES1 CNGB1 MB21D2 OPRM1 CAMK2N2 TTLL2 KCNMB2 SMIM17 ATP8A1 FBP1 PCDHB5 STK32A FRMPD4 GPR137C HMGCLL1 KCNIP4 NOVA1 PAPPA GPR146 TUBD1 NAPB GPR88 ACTL6B TMSB15B SPRYD4 SYN3 PLCD4 SCGB2B2 TAFA2 HTR3B KBTBD3 PHOX2B GDF9 HTR3A ICA1 CCSER1 CELF5 CHST1 KLHL32 FRS3 HECW1 GPR68 DLGAP2 SH3GL3 SCAND3 ADARB2 ZNF534 SLC8A2 LMTK3 CACNG5 PCDHB6 ZNF135 TCEANC GABRE ADAT2 PDZRN4 MEGF9 HENMT1 LRRTM4 TUBA3D SORCS1 C2orf80 SETD6 GPR45

Column: 41467_2021_23113_MOESM9_ESM.xlsx-Figure_2a_b-Unnamed_1
Genes (16): TAOK2 KIF22 MAZ TMEM219 MAPK3 KCTD13 DOC2A CORO1A INO80E TLCD3B HIRIP3 SEZ6L2 CDIPT SPN PPP4C ASPHD1

Column: 41467_2021_23113_MOESM7_ESM.xlsx-Upstream_regulator-Unnamed_0
Caption: (Transmembrane protein 219), TAOK2, CDIPT (CDP-Diacylglycerol-Inositol 3-phosphatidyltransferase), MAPK3, DOC2A (Double C2 domain alpha), and PPP**4**  Supplementary Data 4
Genes (76): SNCA PTF1A SCGN ASCL1 KCNIP3 CREB1 NGF PRKAA2 ADORA2A SYN2 IRX5 FBXO3 ETV2 BLOC1S5 RAB4A NTRK3 TLX3 PHF21A SCLY GDNF CASK MECP2 PHOX2B FMR1 NTF4 PDLIM2 CPE CBX5 NPAS3 ATN1 STAG1 BDNF POU4F1 ASGR2 BMP2 GRIA2 HTT EMX2 DTNBP1 LCTL NTNG1 CHMP2B RIC3 SOD1 YES1 RFNG REST HSD17B10 SLC18A3 RCOR2 NPAS1 CUBN BACH1 NSF SYN1 GZMB EVX1 PCSK4 HTR2A SV2A H4C14 NGFR RNF138 PHOX2A SRR HDAC4 KIF1B GRIN3A ISL1 FEV SRSF10 PCSK2 CHRNB2 NRN1 PRKAA1 CREBBP
